Paper: PMC8446408 (part 2 of 2)
Source: Rummagene, which extracts columns of genes from supplementary tables. Genes are given as human symbols even where the study used another organism, and not in the table's order.

Column: CAM4-10-6428-s002.xlsx-5-Fluorouracil-Gene_symbol
Caption: genes that showed altered expression in the presence of drugs were summarized in Table **S1**  Table S1  Click here for additional data file
Genes (1049): RAD54B, TOP2A, EFNB1, PPFIBP1, VEGFA, BCL3, DSG1, ARRDC4, NFKBIA, DBF4, CHTF8, TXLNA, RPL35A, CD46, EGFL6, TBK1, ZNFX1, CHIC2, SECTM1, GNAS, ATP13A1, OPTN, OR12D2, JAZF1, CLASRP, ANXA1, CTDNEP1, DYNLRB1, INTS2, NCEH1, NUF2, NEU1, IL27RA, PTPN23, CHCHD7, DPH3, PHC3, CDK1, ITFG2, MZB1, SCNN1A, OAS1, ELL2, NAB2, DLGAP5, SLC22A15, TRIM3, MRPL17, SOCS6, LHFPL2, SPACA6, N4BP3, LMNB1, CEACAM5, FAM168A, SNX1, SELENOH, TM7SF3, GRK3, TMED5, BICDL1, SLC25A6, GPATCH2L, FRRS1L, ARHGAP20, SEC24C, NAA35, RASD1, GYPB, TP53BP2, YES1, HSPH1, ISL1, ZBTB18, NUMB, MTERF4, PRDM15, KLF2, PRSS23, SIN3B, NWD2, BFSP1, FBXL7, LIPA, KRR1, COL14A1, MED24, PRIM1, VWA7, ZNF345, NR0B2, STEAP2, UBE2B, WAS, WNK1, UBE2D2, TFF1, ABTB2, TPM2, HSPB6, NDRG1, RPL3L, IFI30, HSPA1L, KIF23, TRANK1, CBL, HOOK1, TCEA3, GIMAP4, MFAP2, KIDINS220, EPPK1, DTNA, PLA2G4C, NEK2, OIP5, FAXDC2, E2F1, JAKMIP3, MCM2, PGGHG, MVP, MAP7D1, RNF213, MATN2, XPO7, BBOF1, ZNF256, JUNB, ZBTB5, AXIN2, HMG20A, FLVCR2, RAD23B, PELI2, LXN, ACAN, MYOF, NPAS3, SERPINA3, DNAJB2, PBK, SFXN5, DYNC2I1, TP53INP1, MXRA5, PRC1, IL12RB1, TNF, KBTBD11, ATXN3L, KRT85, NECTIN4, E2F8, LRFN2, ISG15, CENPM, ZNF426, HPS4, PCLAF, FCHSD1, TNNI2, MRM1, HMOX1, RAB19, SPINT1, CSGALNACT1, FCGBP, APOC4, IRF2, PML, RPS6KA3, TEX30, SYNJ1, CUZD1, MORF4L2, LRRC3, GPR35, CRYL1, ABCB8, ITM2C, MAPK6, TUBA1B, SLC26A3, TMEM38A, NDUFA10, ITGB3BP, ACTA2, CEP250, PCYT1A, PDZRN4, FIGN, NUSAP1, POPDC2, AGRN, SERPINA1, PLSCR1, GAD2, VSX1, ECT2, CENPU, NKD1, REG1A, PAPLN, EPHA6, MBNL2, AVL9, SLC25A3, SV2B, OR5I1, DTYMK, POC1A, SHFL, SLC5A6, SLC7A2, H2BC21, PRSS8, B2M, NEUROD2, PPL, EIF3C, WDR62, TIPARP, TRPV6, RUNX3, HBEGF, CCNB1, PHLDA2, MOV10, ACP5, KCNV1, WDR26, SESN2, EGR3, SHMT2, KCTD2, TXNRD1, MIEF1, EXTL3, GSN, PTP4A1, DMRT1, PTBP3, NRP1, PRKAR1A, MUC3A, HMGB3, UPB1, DAPK3, MYOM2, SPDL1, TRIM14, PAPOLA, SERPINF1, DHX8, CDKN2D, IDE, DYM, OPCML, NR2F2, NEO1, NUP210, LAPTM4A, TRAF3IP3, LYNX1, PUS10, GNB1L, ABCG2, ABCA12, BBC3, CENPN, E2F2, STX16, ZNF571, DTX3L, BLTP1, LRRC4, SERPINE1, PLEKHB2, FGF13, RPF1, HUWE1, PRLR, FSTL3, PDE3B, UAP1, NPM3, MTNAP1, COL4A5, TROAP, CRLF2, THBD, PGR, DOCK9, TMEM65, EDA2R, PSEN2, CSF1, HRAS, TSHZ1, PARP14, ESD, PRNP, KCNJ16, NUP214, SDC4, RUBCN, C4B, TSPAN2, SFN, KLF4, TFEB, DTWD1, GK, TMT1A, SAMD4A, LIN7A, ARHGAP11A, ACOT7, PKD2L1, OR2C1, UBXN7, TYR, RPL28, CBR3, LIF, NR3C2, NCAPD3, KIAA0825, SHISA5, TDG, NGLY1, TET3, IGFALS, IL2, SPIN4, INPP5D, NT5DC2, PHF19, IFIT5, F11R, ZNF117, ETNK1, BRCA2, GRHL1, GRINA, CHST3, RFK, VAMP5, ZIC3, TNPO2, PPP1R35, TBC1D2B, BCL11B, FAM171A1, UROD, NPNT, CD5L, KCNJ3, CEP55, NET1, SHISA9, SLK, BAHCC1, BCAS3, STON1, MCL1, ISG20, ULK2, ZNF239, SCEL, KRT9, SUCLG1, PPP2R2A, COA8, SLC16A7, VAT1L, SNX22, LTK, AKT2, H1-6, AP4S1, UBE2H, BST2, OPA1, PLXNA3, NRCAM, GZMM, FASTKD2, AZI2, WRAP73, BTBD19, GREB1L, TMEM158, TNRC6B, MCM3, DDX31, MAPK13, MAF, LPAR6, CPSF3, PARP10, LIFR, ACER2, DKK2, COL12A1, POLR2G, SEC16A, RILPL2, USB1, CENPH, CDCA8, ITLN1, PALMD, HIPK1, AKAP3, SINHCAF, INSRR, OTUD4, RELB, PSG3, TMEM8B, BANP, CHORDC1, MMP16, PTPN11, CTPS2, KCNAB2, LITAF, TCTA, GIMAP2, ZFAND4, COMMD1, MPHOSPH6, PLK3, NEDD9, SMURF1, GATB, LHX2, OSBPL10, IDS, CLTC, STAT1, ADIRF, MLLT1, CSNK1D, RAPH1, HLA-F, GASK1B, CDKN2A, H3C4, MYO9B, DYNC1H1, CD83, METRN, NEBL, SPATS2L, TP53I3, RPL5, RPS6KA5, APLNR, SOCS5, SMAD3, PPP1R15A, FAM169A, ATP11B, POLE4, MAP10, CDYL2, GDF15, CYTH3, JRKL, WDR37, RASGRP1, OAS2, FBP1, RHBDD1, MIS18A, CCDC88A, GNA11, CDT1, ATAD2, CAPN6, GINS2, DCHS2, GRB14, ERBB3, BHLHE41, KIF11, WARS2, IL1A, HNF1A, MAST2, YAP1, H2BC5, SLC19A2, DKK1, PIP5K1A, GON4L, MAPKBP1, PLCG1, THYN1, P2RX3, PRKG2, HIRIP3, CGA, PDXDC1, CPT1A, WHRN, RASSF2, AQP8, CDK2, DRAM1, S100A6, CES2, EYA3, CBX2, HID1, AP5S1, CCDC57, KIF20B, FNTB, MROH6, WFDC1, PHLDB1, RPS29, HAUS1, CPE, ARHGAP26, NCKAP1L, PLA2G3, DENND3, TRIP13, EFCC1, MRPL16, LAMB3, RAB14, RNFT1, HUNK, FBXL17, IQGAP2, FGFR2, RETREG1, IGSF3, ID3, MYO5B, GRN, PRKD2, GRB7, MKI67, RC3H2, HOXC10, SH3BP2, HERC6, KAT7, CLPTM1, RBCK1, BLNK, MT2A, NLGN2, SPTSSA, DUSP16, GJC2, DYNC1LI2, NEXN, TPX2, IGDCC3, CCDC90B, HMGCR, MELK, CLDN4, TAF11, CAV2, NAMPT, CCNB1IP1, BTG2, VRK1, SCFD2, PARP12, MYD88, BMP7, TNFRSF10A, MSH2, GFRA1, STAT5A, PNMA3, APOD, VPS16, FAM216A, EPHA2, ITGB1BP2, LMTK2, LAMA5, DAAM1, MKRN3, CHD1, HCAR3, NXF1, DNAJA4, AK1, HAO2, GRSF1, IER5, GMNN, DOK4, RRM2, S1PR3, NTRK3, UBAP1, PRSS2, ZNF460, TP53, FGFR1, FBXL19, TMEM63B, OAS3, VPS13C, NRM, DSE, APOA1, PALM, NUDT1, CAPG, HACE1, DGKQ, VDAC2, ADAR, CXCL9, ACKR3, XAF1, CLIP1, ITGB5, PCDH7, DIPK2B, SERPINA5, SLC9A5, FHIP2B, APBB2, UBR7, FABP5, IL15, EIF2AK2, BRWD1, GFI1, CDKL2, IL11, TENT5C, MAFG, APAF1, GRAMD2B, SP100, S100A9, SQSTM1, CLDN7, RAB5B, AKR1C1, CAPN13, ZNF708, NFIL3, STMN1, MREG, LMNA, SMTN, GAREM1, CNOT4, TGFBR1, APLP2, HLX, RPL37, S100P, TASOR2, ATP2B4, FRY, TREML2, ASF1B, TGFBR2, CDKL5, PDE4C, SNCG, SERTAD4, ATP6V0C, SKIL, HSPA8, SESN3, CALCA, AVIL, IRF8, STK39, NOTCH1, ABCG5, FAM20C, TRAF4, RPS9, PSG11, SGCB, POLD3, IFT70A, ZNF32, THRB, DUSP6, VIP, FBXO2, NOS1AP, RCC1, GSDMB, RSU1, MME, PLK4, DNAJB1, FKRP, DMPK, EFNB3, ELL, VIPR2, EPHA4, LRP10, P4HA2, LYPD6, PPIH, CHEK1, EML2, SNX13, AOAH, ADRB3, BCL2A1, FLNA, GTF2A1, TRPC1, SLC39A6, TNFRSF10C, PLEKHM1, COPB1, CDIP1, ZNF704, ULK4, PLXDC2, GPRASP1, CALM3, COL1A2, DDB2, GPR87, GNRHR, DIRAS2, KCNMB4, MFSD6, SC5D, NECTIN2, MRPS18C, DDX5, ITIH4, PFKFB3, OLFM1, IL20, INO80D, MYO1E, WDR11, RFC4, H3C3, RNF125, PODXL2, PABIR3, PDLIM5, SLC26A4, LSM8, ZZEF1, NMI, GPER1, WWP2, RIT1, PLXNB3, SHC1, ULK3, TCF7L1, ESR1, UBTD1, MYOM1, GPR45, HSPB8, SEMA3C, TMEM260, TAF6L, AHDC1, PPM1D, MS4A1, MRE11, IFIT1, SLC1A2, CPNE6, NOS3, GADD45A, EIF4E2, SAMD9, IRF7, RRM2B, PPP4R3B, RASA3, SPAG5, TMEM38B, TRIM26, ABHD2, PDS5B, MADCAM1, AURKA, USP2, MCM6, IFI35, G6PD, CEP170B, STK38L, BLM, KRAS, EXPH5, HERC5, WNT6, SERPINA6, RBL1, MCHR1, ANP32E, GLDC, FOXN2, TCF20, TIMP3, RECQL5, KIF15, COL4A6, KCNA4, UNC5C, HS3ST3A1, HMGB1, ACVR1B, RANBP2, FKBP11, WFDC8, ZNF880, SLC17A5, SOD2, PSAP, CTSD, PTMS, ZC3HAV1, RPL18, PKMYT1, FBXO6, PRODH, IPO9, ORC6, UBE2L6, CHN2, AREG, MYEF2, SLC3A2, EPHX1, STX3, PPFIA4, NCAPH, HIF1A, ITGA6, VCL, KLF6, S1PR2, DRG1, DCDC2, MGMT, TBC1D30, CARMIL1, IGFLR1, AGR2, TK1, LBR, SELENOW, TOP1, PTPRN, EIPR1, PSMB8, RIGI, NHLH2, STX6, POFUT2, H2AZ1, DNAI1, PPP1R13B, AP1S1, TRAPPC10, SNX29, CTNS, CACNG1, RAMP1, DNASE1L2, TRIM35, COQ2, ITPRIPL2, USP18, PERP, ITGA10, SEMA3B, CASK, GCNT4, ST6GALNAC2, ZNF623, PIK3R3, CLNS1A, CREM, UPK2, TRPV5, ADM, SUSD6, GRIN2C, DGCR8, PPP2R3C, ANOS1, S100A7, COL16A1, ESPN, FLI1, KMT2D, RRAD, BCL2L1, CDCA5, CCDC47, IFIH1, CDON, IFI44, FOLR2, RARRES1, OVGP1, MARK3, GABARAP, HJURP, MACC1, RIC1, NUFIP2, FRMD6, GPR20, PI4K2A, STAC, FAM50A, MAD2L1, PKLR, GREB1, APOE, LEP, TSPO, CDKN1A, SLC27A4, HERPUD2, RCAN1, LRIG1, MUC20, GAB1, RPS20, GTPBP2, BAX, SOCS7, RHBDF2, PDZK1, PARM1, SON, CDK12, MRPS15, ACSS2, GAS1, ASPN, DERA, ARC, PCNX4, ACTN4, FBXO28, HOXB2, TRMO, FEN1, AP5M1, DYNLL2, TDRD7, ARHGEF7, CMYA5, TUSC2, POLR2A, PRMT2, CYP4F12, IL15RA, ZNF839, GHRHR, SHC3, HOXB9, H4C4, ZDHHC5, PAQR6, BAIAP3, RNASEH2A, TMCO4, ROBO2, DPYSL4, EPS8L2, ETV3, CABIN1, TRAPPC12, NFKB2, PPIP5K1, SLC12A4, UBE2J2, AJAP1, THRAP3, CDC42EP3, IRF9, SETDB1, INTS6, TOX4, HSDL2, SELPLG, TBC1D2, B3GNT5, SERPINB8, KRT19, LRRK1, TRIM36, RANBP1, GNAQ, ERI3, RANGAP1, SLC25A44, UBE2C, KDM6B, GDF10, ORC1, TIMP2, SYT8, MYL12A, DOK1, ZDHHC11, GABRP, ZNF688, HS6ST1, ITGAL, DNASE1L1, OSTM1, ANP32D, TMPRSS2, CIC, PPARD, SNED1, SLC4A8, CTNND1, HSBP1, PCBP4, DNAJC25-GNG10, BHLHE40, EPDR1, RBMS1

Column: CAM4-10-6428-s002.xlsx-Bortezomib-Gene_symbol
Caption: genes that showed altered expression in the presence of drugs were summarized in Table **S1**  Table S1  Click here for additional data file
Genes (118): CIART, CDKN1A, PMAIP1, FTL, MTHFD2, DCTN4, ARID5B, YWHAG, H2BC5, TEX19, UBQLN1, NAP1L2, HMOX1, LPIN1, MRPL18, DNTTIP2, MPHOSPH10, PUS3, HLA-DRB4, SLC8B1, EPDR1, NOTCH1, KPNA2, AHSA1, HSPA1A, ALS2, STK40, ARRDC4, PSMC2, ABHD17B, HSPB8, ADRM1, HSPA6, CEBPB, ERRFI1, HSPA8, PALLD, RBM11, DDIT4, GCLM, FXR1, HILPDA, PSMC6, NAA16, HSP90AA1, DDIT3, DNAJB2, PSMC1, AEN, CHORDC1, DEDD2, ASCL1, SERPINH1, ZFAND2A, GPX3, DKK1, MLLT11, RAB27B, PELO, SQSTM1, ASNS, SPTSSB, ATF3, AP4B1, HSPA13, GDF15, FAM241B, ACKR3, IFRD1, B4GALNT1, IER5, ABHD4, ELOVL5, STC2, EIF5, DNAJA1, HSPD1, TXNL1, ME1, HSPH1, HSPA4L, BAG3, SLC7A5, IRX3, PPP1R15A, AURKA, HSPA1B, PLAA, HSPE1, PSMD14, LFNG, PSRC1, FBXO30, CITED2, SLC2A10, P4HA2, TCP1, UCHL1, DUSP1, RAB39B, DNAJA4, TNFRSF10B, GADD45A, TUBA4A, DNAJC2, HSPA4, SLC3A2, CAMK2G, PARVB, DNAJB6, CYB5R1, JUN, UBC, NOCT, PHTF1, AZIN1, DNAJB1, PSMD12

Column: CAM4-10-6428-s002.xlsx-Doxorubicin-Gene_symbol
Caption: genes that showed altered expression in the presence of drugs were summarized in Table **S1**  Table S1  Click here for additional data file
Genes (358): DVL2, EREG, CDK12, ACKR4, CALY, BMP3, PCDH10, TXNRD3, NAA40, TENT4A, IFITM10, WDFY4, TGS1, MYO16, KCNK13, KLHL21, PTPRG, EPB41, NKRF, THRB, NCAPD2, ATF7IP, MTOR, CTSE, CTSF, PTPA, COL1A2, KNTC1, IL20, SLC34A2, PLXNA4, CALML5, MCM10, CYRIB, ITPKC, SEMA6A, ZMYND8, CCDC198, DUSP8, SAT1, TREML2, UBE2T, TBX21, GRIK4, USP6, SLC5A6, SCRN1, MOV10, THBS3, KRT13, MAST2, UBASH3A, IKZF2, TOP2A, AKT2, SGO1, LRRC41, MTMR9, USP28, NHLH2, H6PD, MYCN, LAMB1, RAMP1, ZNF768, FAM78A, LRCH4, NUMA1, G6PD, CHPF2, KLK15, ZNF117, HAL, NR4A1, PRKDC, MGAT1, AP2B1, CCSAP, CHEK2, ATN1, FXYD3, DCK, GTF2H5, ATP10A, LOXL4, PCDH9, WDR11, SMOC2, CCNA2, PKNOX1, SHROOM2, STRN4, LGALS3BP, NPR3, S100A9, TIMM13, LGALS1, TRIM26, RLIM, RASGRP1, CCKAR, POLR2A, PDHA2, SEC16A, CENPE, ABCB7, TOP3A, KIF15, ISG20, DNAH2, KLF16, RUNX1T1, CENPU, SSBP3, H4C14, H4C8, SEC24C, KLHL20, NFATC2, CASP2, PTEN, PLEKHM1, GAA, ZFAND4, UROD, PPP1R17, MAML1, TRAPPC9, ADAR, H2AC13, MAP3K14, PNPLA2, CLTA, PRSS23, H2AC6, SENP7, H3C10, CNIH1, MCRIP1, SLC12A8, MAN1B1, COL16A1, SPDL1, SMAD9, VIM, CLCN7, LEMD2, THAP1, AFF1, IGFBP6, MUC4, DCPH1, MUC20, SUN1, PNPLA7, UTF1, KLF4, FAM50A, OPCML, MEF2D, S100P, PPM1H, LEFTY2, HINT1, FAM53B, ALDH2, BTBD3, ARSA, ZFPM2, THRSP, CALB2, TRIM8, MALL, PBX1, IL15, IFFO2, CHST4, DNAJC6, IL1R2, TEAD1, CTXND1, TMCO4, LSR, DNAH1, AOC3, SPTBN2, KAT2A, GDPD2, KHK, NAB2, PRKCE, BARX2, EOLA1, PMP2, GUSB, TBC1D5, RAMP3, ADAM19, RNF185, BCL2L14, ASTN1, HMG20A, CLUH, MXD1, STXBP1, CCM2, SMURF1, RARA, RFNG, KCNT1, PRLH, UNC13B, JUN, UPK2, TTLL12, SCG5, DCAF12, ADAP1, IFI6, KCNJ6, DVL3, TFAP4, NLRP2B, BECN1, NPFF, PYROXD2, FAS, SV2C, SFTPD, H3C12, GULP1, MEAK7, TRIP10, PHF21A, CTNND1, PTPRN2, NFE2L1, CENPQ, L3MBTL4, CLTC, FAM168A, MYOF, MAML3, RAPGEF1, PRELID3B, SRGAP3, NLGN1, PHF20L1, IL18R1, PFKFB4, CTSD, DDIAS, CCDC9, WWP2, LRRC55, CARMIL1, OLFML3, PLPPR1, PIP4K2B, MAPK8IP3, HID1, FRMD1, GRIN2C, BST2, EPB41L4A, MYO5C, SDC4, SNX2, DAAM2, AGTR1, SEMA3C, CCNA1, PHGDH, VARS1, GRN, GALR2, NCOA2, NOTCH4, KLK11, ZFP37, ABCC8, SLC7A2, KCNMB4, TIPARP, SLC9A3, CD6, IGSF1, ST3GAL4, AURKA, NCAPG, ADIRF, ARHGAP45, MAK16, IL6ST, SPPL2B, GPR180, RAX, GPSM1, LAD1, FBRSL1, CHRNB1, ANLN, IVNS1ABP, KCNH1, GREB1, MATN2, NLRP3, MT1G, ACADSB, MT2A, IGF2R, PPL, RRM2, MASP1, ALDH4A1, EPAS1, RBSN, OSMR, ARHGAP10, RBBP5, SLC6A6, DCTD, TENM4, ULK1, HOXC12, OVGP1, GRIN2D, LASP1, FZD6, DHRS3, NPLOC4, NFYC, H2AC18, SPC25, CHTF8, AGRN, SUSD4, ASPM, TENM3, SERPINA4, MUC2, GGT1, TONSL, TECPR2, HOOK1, PLEKHA6, MYO5B, MME, VAV2, ZC3H12A, MICAL3, VIPR2, NTRK2, OLFM4, EEF2K, IPO7, CD160, OBSL1

Column: CAM4-10-6428-s002.xlsx-NSC319726-Gene_symbol
Caption: genes that showed altered expression in the presence of drugs were summarized in Table **S1**  Table S1  Click here for additional data file
Genes (316): RAD50, CDC20, SORD, SCAF11, SIPA1L1, RBM17, MTERF2, PPP1R21, TM9SF3, HTR2C, EGLN1, NXPE3, TRIM13, RNMT, TACC3, NUCB2, PFKFB4, ACADSB, DUSP3, CALHM6, CARD8, CCSER2, KLHL28, NFIA, ELP2, P4HA1, GALNT6, KNSTRN, GSPT1, FNIP1, CTSC, CRELD2, JAM2, JMJD1C, REEP5, MSI2, STMN3, PBX1, TIAL1, ZNF654, SLC12A6, HINFP, PRPF38A, NGRN, AMDHD1, SNRNP48, CCT5, TMEM237, ARL6, CHD2, ATF7IP, KIF14, WDR35, RASGRP1, RIOK3, GPI, RBAK, EML5, BNIP3L, AP4S1, SCN2A, XRN1, ARFGEF3, CDC37L1, OSMR, TRIP12, ZDHHC14, AURKA, ESYT2, KAZALD1, HRK, AIMP1, JPT1, EBP, JADE2, CDCA2, AGPAT3, ERO1A, CGN, VLDLR, KIF23, ADSS1, GSTA4, GYS1, RRAGC, KIF20A, PLK1, MKI67, EIF4G3, ARHGEF9, NFIL3, KLHL5, BHLHE40, PPIB, CDCA3, MT2A, METTL9, ZC3H14, BRAF, MPHOSPH9, NUDT5, SERTAD2, NR2C2, SRSF11, PDK1, KIAA1549, MICOS10, CCDC93, MT1G, ARIH2, ZFYVE1, CAB39L, GTSE1, GAS2L3, PCM1, PRR11, BCL6, KDM4C, UACA, LPCAT3, RAN, ANTXR1, PCNX1, CENPA, LSAMP, GABPA, DDIT4, DNAJC21, CCDC50, SUGT1, SAR1B, CCDC18, ZNF34, LMLN, SOAT1, ORC2, LAMP2, SYNE1, PGK1, PCDH10, BCAS4, RNF24, CEP43, USP3, ACACA, MRPS14, ZBTB42, RERE, MAPK7, KLF10, STAM2, ZNF569, ZNF473, ACOX1, TRIM45, ZNF10, FOXA1, GPR146, DNAL4, CYLD, UBE2I, ZNF618, BIRC5, CUL2, STEAP3, SLC2A1, DCN, HDAC8, COL1A1, BUB1, HK2, USP36, GPR161, PPID, PIF1, LBR, MT1X, MT1H, CCNB1, ZC3HAV1, CCNG2, TIA1, SLC25A3, SLC44A3, MT1HL1, ZNF391, EPG5, METTL8, CCDC125, PDHA1, UBASH3B, NEDD4L, SLC25A21, COA7, MXRA7, ZNF23, ZNF256, CTPS2, BTG1, FOXD1, RSL1D1, ASPM, CALR, CYB5B, BACE2, PTTG1, TCAIM, FOXO3, DLGAP5, TPBG, BNIP3, ZNF84, TRIP11, ZNF548, GPLD1, PATJ, KDSR, FEM1C, AQR, FOSL2, NR2C1, TAF4B, ACAA2, KERA, ANKRD37, PAFAH1B1, ARHGEF39, CEP70, MT1E, TNFRSF10B, MIA3, HMMR, PIMREG, WDR36, PNPLA8, TSFM, RPS6KA6, RSU1, POLR1B, MSX2, CENPF, EIF2AK1, CALU, ZNF570, SUMO1, NUP37, CENPE, POLI, SLC35B4, AP3M1, ADAM23, TIPE1, NASP, ROGDI, CFAP96, LSS, NAPG, HSPA5, MIMS1, ANAPC7, CERS6, KDELR2, MLF1, RAB20, RNFT2, RER1, TRIM4, MRPL42, DCAF5, PSMC2, SACK1D, GLS, EIF3H, SMARCE1, EFNA3, HILPDA, HIPK3, ATP2A2, MEX3A, CNKSR3, ADAM22, MT1F, PCDHB5, FAM162A, TUSC3, TFDP2, PSRC1, TMEM248, ZBTB25, PPP1R3C, RLF, SLC41A2, DNAJB9, MXD1, TOP2A, KDM3A, KDM4B, NEK7, UBE2C, NAMPT, CCNF, PDIA3, ISOC2, RORA, ARGLU1, ARIH1, AKT3, LRPAP1, RPS6KB1, PDK3, MPZL1, NUP58, BCAP29, SIAH2, TPM3, CYRIB

Column: CAM4-10-6428-s002.xlsx-Casiopeinas-Gene_symbol
Caption: genes that showed altered expression in the presence of drugs were summarized in Table **S1**  Table S1  Click here for additional data file
Genes (827): CDC25A, EDRF1, PPP1R3C, FAM13B, IRF2BPL, GEM, ABHD17B, AGFG1, MANEA, DCN, TTI1, ZNF22, MRTFA, FAM111B, LCMT2, HAPSTR1, PPIG, EDEM3, USP47, ARAF, TENT5A, CENPL, TAF5, KBTBD7, CALD1, EIF1AD, HECA, TOGARAM1, FEM1B, CLDN4, AGGF1, SMAD5, TIGD2, WDR20, CHD8, PRR14L, SUPT16H, GLCCI1, PCYOX1, PPP1R3D, CPT2, MAFG, BICD1, WASF2, STAG2, NIF3L1, TMEM223, ABRAXAS2, PHF23, POC5, IL6ST, SCAF11, TMEM250, RND3, WSB1, SLAIN2, ADD3, MTFR2, MTAP, DUSP1, TRIM27, KLF10, THY1, PRPF6, GRB10, PIGC, SPEN, RNF145, TMEM203, CDC27, CDKN1B, DYNC1H1, PEX13, DUSP5, FXR1, CREB1, EFNA4, NKRF, BMP4, KATNBL1, RNF26, HEXIM2, MYADM, TRIM14, COA7, HECTD1, NRIP1, KRT19, ZNF827, PUS1, GDF15, AHNAK2, KLF5, SPINK6, BCL10, PLEKHA2, TMEM45B, RBM22, SSTR1, ALDH3A1, DDIT4, LEMD3, CYREN, CPEB4, NKTR, TRIM13, MED7, UNC50, ELF1, IL7R, EIF4ENIF1, MTERF3, ENAH, STIL, ASB8, ZFP1, C2orf69, CLU, WASL, POLR1C, IWS1, PPP4R3B, USP42, WTAP, MPHOSPH10, AFF4, NAA15, KBTBD6, AFG2B, DNAJC30, ZNHIT2, QKI, EXOSC4, ASTE1, SUOX, BIK, NLK, HNRNPA1, FZD1, MARCKS, FASTKD2, TNFRSF21, PEA15, ITPRIPL2, THRAP3, RBM33, SLF1, BMP6, TCEAL9, ENC1, MSH6, TOPORS, TOP1, LHX2, TOB2, USO1, EHMT1, AKR1C3, CACUL1, SRSF11, NDRG1, PET117, GOLIM4, EXOC8, EZR, TMEM138, RHOB, CXCL1, ATP2B1, WAC, NUDT12, BAG3, TES, ZFAND2A, ADAM19, DCBLD1, ACBD3, FEM1C, PUDP, DNAJB14, RBBP6, PLEKHA5, CDK12, TMTC1, TMEM177, MAMDC2, ZBED8L, TMEM165, MT1H, PNRC2, SYNE2, TPR, KIF2C, MYO10, S100PBP, CYP1B1, DDX28, KDM3A, BRD2, LRRFIP1, ANKRD46, NCOA7, SRRM2, PLPP3, TMEM170A, NR2F1, BORA, WBP1L, NFIC, LATS2, EPC1, NUFIP2, FAM114A1, ATF7IP, AMD1, SOWAHC, ANKRD49, PALMD, ALKBH1, C6orf120, DSG2, TXNIP, PPP1R10, COIL, PABPC4L, DBR1, CLK1, ETS2, MDFIC, TTC9C, SPIN1, ARL5B, METTL13, RSBN1, NEK1, PDIK1L, TOP2A, WDFY1, ASB7, UBA6, KHDC4, POLD3, DICER1, G2E3, OBI1, DPYSL3, GNAI2, DEPDC1, TBC1D2, ATAD2, AURKA, HAUS3, EEIG2, ANAPC5, RAB14, LPCAT1, ABHD10, TFB1M, TUFT1, CNEP1R1, KDM7A, HSD17B1, MT1E, PAPSS2, RABL6, PGAP4, MXD1, DCLRE1B, CCNE1, HACD2, HSP90B1, PCDH7, FTH1, RBM25, TOX4, CDK2AP2, FBN1, RAD23A, MYC, LSG1, DNAAF2, SYNCRIP, TOE1, FANCM, FXYD3, ERCC6L, DNAJA4, SART3, OSMR, DNAJB1, POLG2, TP53RK, FAM217B, OSBPL8, ZMYND8, RPUSD2, ZC3H12C, UTP23, TMCC1, GAS1, SLC25A13, ZNF398, MARS2, TMEM106B, PITX2, MOGS, SYNRG, NEMF, TRIB3, DST, MRPL44, TIMM29, BAG4, MTFMT, CCDC127, YLPM1, ZNF148, ALG2, PUM2, HPS6, IRX3, MINPP1, RBM27, MFAP5, KCTD20, TACC3, MEX3C, PANK1, STRIP1, CCDC51, CHMP1B, RRS1, TOR3A, ZNF217, VANGL1, SRSF6, ADGRG2, RUNDC1, ERLIN1, EGLN1, WASHC4, CCNF, RLIM, COL3A1, UGCG, CCNL1, LXN, ATF4, ZCCHC7, ZBED5, ACTR5, NEXN, CDKN2B, CCL20, IER5, ISG20L2, PDCD7, HK2, SNRK, CHIC2, ORC5, ATF3, CHD4, SUV39H1, PRPF40A, IFITM1, TSHZ1, RTL6, SF3B1, ZNF800, ZFC3H1, FOSL1, TTC4, ARLN, PIK3R3, PRPF4, VPS35, OXSM, C5orf24, BAMBI, LURAP1L, MAP7, PITX1, ZNF581, AVPI1, KLHL9, TRMT1L, SRXN1, EXO5, FEN1, MEF2A, CEBPB, PMAIP1, WNK1, E2F7, PALB2, MAFF, POGK, MTUS1, C3, N4BP1, JUND, E2F5, BCDIN3D, CD109, BRCC3, TFAP2A, ABL2, RNMT, ANKRD50, RBM17, FOXE1, MT1X, MRM2, GTF3C4, RGMB, CCND1, RAD21, METTL18, FZD2, RARRES2, RMI1, NR4A1, NOLC1, LCN2, SON, PPP1R15A, SIX2, AKIRIN1, GCLM, BTBD7, RSBN1L, UMPS, PPWD1, DDIT3, RABGAP1, ZNF195, NR2F2, FBXO5, PDK1, NET1, TNFRSF10B, TPM4, RNF146, RSPRY1, TBCC, EREG, BCL2L11, ZFR, VPS37B, MEIS1, SNIP1, YTHDC2, ANXA10, TEFM, MAP1LC3B, IL1A, RPP14, KNL1, FAM222B, ZNF639, DHX9, GTF2E1, IQGAP1, SKP2, SACK1D, CCNE2, SCD, HOXA10, C19orf12, CCDC88A, TADA1, HMGCR, ZC3H4, STK4, ACTR2, CPNE3, PHETA2, NEDD4L, PPL, SCO2, FJX1, ERRFI1, RPP25, PNPLA8, PLEKHB2, GEMIN2, DCAF7, SHB, TRIM32, PALLD, C12orf57, C11orf96, GPAM, NUPR1, NQO1, BBS12, MAP3K5, GADD45A, TPRG1L, NACC2, HSP90AB1, PFKFB3, KCTD12, TMEM97, SELENOW, GEMIN4, CDK13, PWWP2A, PIGA, LUZP1, MEPCE, INTS5, FAF2, GOPC, TMEM115, LGR4, ESCO2, SURF6, MALSU1, IL6, NUP58, SOCS5, AKR1B10, HHEX, NR1D2, ZNF746, TIMP3, BANF1, PUM1, ASNS, UBE2W, UBN1, FAM161A, TM2D3, SRGAP2C, WDR89, EGFR, PEX11B, TGFBR3, TMEM60, MET, AASDHPPT, NCOA3, TRMT5, SMCHD1, PRAG1, HYCC2, RSL24D1, IFIT1, LEO1, BRD8, DEDD2, RRP8, RSPO3, TOB1, HSPH1, GEMIN6, SLC26A2, SLC47A1, ALDH3A2, MITF, B4GALT4, ID3, KNOP1, LARS1, PDK4, TNRC6A, ID1, PURA, TGS1, LUM, ZNF627, SDC4, RIOX1, SIX4, RANBP2, ATMIN, DCP1B, EIF4G1, DBF4, KSR1, ETV3, GLT8D1, ZNF680, CDKN1A, ZBTB9, CHPF2, ANKRD17, NUP62, ASS1, MAP4, MT1G, ERCC4, LSM6, MTPAP, TSC22D3, MAT2A, PEX12, SETD2, IFI16, DKK1, FAM220A, ARID1A, CDCA8, KRAS, YTHDF1, MSL1, RNF111, SLPI, POLR1B, ADPRS, SNAI2, NIPBL, TMTC3, TNFAIP2, VEGFA, GEMIN7, FBXL5, CUL1, SLC61A1, TUBD1, ARMCX2, GLIPR2, SZRD1, DNAJC16, NUSAP1, GEMIN5, MIMS1, DUSP7, PSRC1, JADE1, PPRC1, POLR3B, PKP4, CT83, LOXL2, TIMM22, SPINK4, ARRDC3, HJURP, THAP11, MT1F, DDX24, RIMKLB, PPAT, KLHL28, PIK3R4, MOB1A, ANKRD1, APPL1, ABCC3, UHMK1, RPP38, SAV1, SLC30A1, CDC37L1, RCN1, ASPM, AZIN1, MXI1, FNBP4, ATP11C, BICD2, RFWD3, GADD45G, ARMCX1, GADD45B, UFL1, DDX20, CEP57, UBIAD1, KIF21A, CHST12, NME6, RBM26, CSTF1, MGAT2, NPR3, DUSP4, CLIP1, IFIT2, MN1, LYPD6, EID3, ZNF200, DOCK11, ZYG11B, SLITRK5, GOLGA2, C5orf34, TSC22D1, MAFK, NSD3, GPATCH1, EBAG9, ADAMTS15, HMOX1, FOLR1, GABARAPL1, SLC11A2, BID, IMP3, DEPDC7, CXCR4, KIF18A, PSCA, LRIG2, GLS, SKIL, FBXO34, CCNA2, SMG8, NAB2, ETS1, NAMPT, AREG, FOXQ1, USP10, GTSE1, SERTAD2, C8orf76, SERTAD1, SLC39A6, AKAP12, CSRNP1, SPDL1, TTK, PTGR3, SGO2, ISL1, THUMPD3, LNPEP, AP1S3, RSF1, EFNA1, CDK9, AKR1C1, ZBTB1, PIAS1, CDCA3, BLZF1, PPP1R8, PABIR1, SS18L2, ZNF232, DHRS3, HSPA6, CXCL8, MTERF1, ZBTB43, SAMD4A, SULF2, NAT1, PLEKHA1, EPRS1, IREB2, DNAJC1, FASTKD3, GNG12, SIX1, RANBP6, SREK1, SEMA3C, MED13, C1orf74, ARFIP1, CCDC18, CDCA2, DUSP2, UBL3, SINHCAF, DIO2, FHL1, RNF168, SLC25A12, KCTD6, TBL1XR1, PHLDB2, ADM, TUSC2, ZNF503, E2F8, GPR39, GREM1, CMTR2, ISCA2, COL12A1, MAP3K2, MIS18BP1, SOCS6, BNIP3L, MTF1, NCAPD2, LRP6, DCBLD2, SMC3, WAPL, MTRFR, ADRB2, CLP1, ZNF689, FADD, ZFX, EIF1, PAGR1, CANT1, HERC4, EGR1, SNX13, MRTFB, ALDH1A3, PRMT6, ING3, UBE2J1, SEC24A, CHAMP1, KANK1, DOLK, ESF1, ZNF567, IGF2BP3, MKNK2, TCF7L2, MGA, ELOA, HERPUD2
